Paper: PMC7616986 (part 1 of 6)
Gene lists read by software from the paper's tables and supplementary files (Rummagene). Names were converted to human gene symbols, whatever the organism studied; row order is not kept.

Column: EMS181817-supplement-Supplemenatry_tables.pdf-6-e
Genes (8): ACTA1 CD34 CD4 CD68 CD8A FOXP3 MCAM POSTN

Column: EMS181817-supplement-Supplemenatry_tables.pdf-6-Unnamed_9
Genes (7): CD34 CD4 CD68 CD8A FOXP3 MCAM POSTN

Column: EMS181817-supplement-Supplemenatry_tables.pdf-7-gene
Genes (28): AHNAK C19orf33 CAMK2N1 CD55 COL17A1 CRB3 CYP3A5 EMP1 EPS8L1 GPRC5A ITGA3 ITGB4 JUP LAMB3 LAMC2 LMO7 MISP MYH14 MYOF PLEC PTPRH RHOF RIOK3 SDCBP2 SEMA3B TINAGL1 TMBIM1 TSPAN1

Column: EMS181817-supplement-Supplemenatry_tables.pdf-8-FA2H
Genes (32): ADAM9 AHNAK2 ANXA11 B4GALT1 BAIAP2L1 CDA CDKN2B CEACAM1 CXCL16 DDR1 DUSP5 EFNB1 EZR F11R FLNB INAVA ITGB1 KRT80 LRP10 MUC13 PCDH1 PDZK1IP1 PRSS22 RNF103 RRAS SERINC2 SLC2A1 SLC44A4 SMAD3 TMPRSS2 TNFRSF21 USP53

Column: EMS181817-supplement-Supplemenatry_tables.pdf-9-PLAUR
Genes (31): ARFGAP3 CD59 CD68 CDCP1 CEACAM5 CGN CLIC3 CYSTM1 DSG2 ERO1A GBP3 HEBP2 ITGA2 ITPRID2 KLK10 LIPH MXD1 PINK1 PPARD PPP2CB PTK6 SLC6A8 SLPI SNX9 SPINT1 STK24 TIMP2 TJP3 TM4SF1 TSPAN3 UGCG

Column: EMS181817-supplement-Supplemenatry_tables.pdf-10-BMP2
Genes (31): ANGPTL4 APOL1 B4GALNT3 BCL2L1 CD2AP CDH1 CDHR2 CDHR5 DST EPS8 GCNT3 GDA GJB3 IFNGR2 ISG20 KCNK1 LAMA3 LMTK3 MET MSLN MYO1E NECTIN2 NIBAN2 PLCD3 POLD4 PTTG1IP RHOC SLC16A3 TMPRSS4 TNIP1 TRIM31

Column: EMS181817-supplement-Supplemenatry_tables.pdf-11-PLXNB2
Genes (31): ACHE ACTN4 ARHGAP27 ARRDC4 CAB39 CDC42EP2 CLIC5 CTNND1 CYP4F3 DSC2 EFHD2 ESYT2 F2RL1 FSTL3 FUT3 HEPH ITGB6 JOSD1 KRT19 MALL MTMR11 OPTN PHLDA3 PMEPA1 PNPLA2 PSORS1C1 QSOX1 RHBDF1 SDC4 SVIL UBE2H

Column: EMS181817-supplement-Supplemenatry_tables.pdf-12-C1orf116
Genes (31): AGPAT2 AKAP12 ARHGAP21 BHLHE40 BICDL2 BRI3 CHP1 CLTB FOSL2 GJB4 HHLA2 KLF3 NHSL3 NPEPPS OAS1 PDLIM5 PLIN3 PRSS3 S100P SGMS2 SPINT2 ST14 TGFA TMC5 TNFRSF12A TOR4A UNC13D UPP1 YOD1 YWHAZ ZFAND3

Column: EMS181817-supplement-Supplemenatry_tables.pdf-13-OASL
Genes (31): ALS2CL AMN B3GALT4 C6orf132 CDKN1A EFNB2 ELOVL1 EPB41L1 GNG12 KRT7 LPP MDFI MEF2D MUC1 OCLN PAG1 PIM1 PLXNA3 PTPN12 PTPRR RHOD RHPN2 SPAG9 TES TICAM1 TMC6 TMCC3 TMEM127 TMEM92 VILL VSIR

Column: EMS181817-supplement-Supplemenatry_tables.pdf-14-PICALM
Genes (31): AGRN BACE2 BCL9L C4BPB CAPG CAST CEACAM6 CTSD DSP ECM1 EPHA2 FEM1C GTPBP2 LEMD1 LLGL2 LSR MIDN MPRIP MYO7B NDRG1 OXSR1 P4HA2 PLS1 PPP2R5B PRSS8 RASEF SLC20A1 SPTBN1 SUN1 TMEM63B XDH

Column: EMS181817-supplement-Supplemenatry_tables.pdf-15-MYO5B
Genes (30): ADGRF1 APOL6 ATP10B B4GALT5 CAPN2 CRYBG2 DOK4 FHL2 HK2 IRF6 IRF7 LBH MAFK METRNL MICAL2 MYO1C PCSK7 PDCD6IP PITPNM1 PRDM1 PRRG1 PXN RAB5B SLC20A2 SLC9A1 SLK SQSTM1 SULT2B1 TAX1BP3 TP53INP2

Column: EMS181817-supplement-Supplemenatry_tables.pdf-16-CHPF
Genes (32): ABHD2 ALDH3B1 ANXA1 BCAR1 CYTH2 DHRS9 ECE1 EEIG1 EHBP1L1 ERBIN LRRFIP1 LYST MAL2 MAPK3 MPZL3 MUC12 MUC17 MYO6 NECTIN4 PARD6B SAT1 SEMA4B SEMA7A SERINC1 SH3BGRL3 SLC40A1 SPATS2L TJP2 TMEM120B TNFRSF1A TRIM29 TXNIP

Column: EMS181817-supplement-Supplemenatry_tables.pdf-17-LASP1
Genes (32): CFLAR DENND3 DNM2 EGLN3 GNAQ H2BC5 HECA IFI27 IL1RN KIAA0040 KLK7 MBNL2 MVP MYD88 MYO15B NR1D1 PLEKHM1 PPL PSAP RAPH1 RILP RMND5A RNF213 SAMD9 SCARB2 SH3RF1 SNCG TGM2 TIPARP TMEM106B XIAP ZNFX1

Column: EMS181817-supplement-Supplemenatry_tables.pdf-18-APPL2
Genes (30): ATP1B1 BNIP3L CDC42BPB CPEB2 DNAJC5 DOCK5 EPAS1 FNDC3B GALNT5 GK GPD2 GSN HSPG2 INSIG2 KLK8 METTL27 PLEKHG6 R3HDM4 RELB RESF1 RSAD2 SERTAD2 SESTD1 SEZ6L2 SFN SLMAP SPNS2 TMC4 TMOD3 WSB2

Column: EMS181817-supplement-Supplemenatry_tables.pdf-19-SLC25A23
Genes (31): ARHGAP5 ASAP2 CDC50A CTSZ DUOX2 EPS8L2 GAN GBP2 GUCA2B H2AC6 HKDC1 IFRD1 ITPR3 KCNK6 LPIN2 MAPK6 MGLL MMP14 NABP1 P4HA1 PAM RALGPS2 RNPEPL1 S100A6 SHC1 SLC67A1 SLC6A14 SRGAP1 TOM1L2 VEGFA ZNF185

Column: EMS181817-supplement-Supplemenatry_tables.pdf-20-REEP3
Genes (31): ABCG1 ABHD17C AFDN ANTXR2 B2M B3GNT3 C11orf86 CALCOCO1 CCDC68 CYP2S1 DAPP1 DUOXA2 ERLN HYCC2 KIF13B LHFPL2 LMBRD1 LRRC1 MACF1 MTUS1 NPC1 POF1B SDR16C5 SERPINE2 SH2D3A SH3GLB1 SLC6A20 SOWAHC TMEM45B TPM4 WIPF2

Column: EMS181817-supplement-Supplemenatry_tables.pdf-21-ITGAV
Genes (30): CAVIN3 CDH17 CLDN23 CLSTN1 CSTB DUSP3 EGFR EHD1 FOXO1 HERC4 IFT172 IST1 KIFC3 MACC1 MIER3 MKNK2 MYH9 NCOR2 PI3 RAB22A SFTA2 SIRT7 SLC17A5 SMIM5 SMPD1 SMPDL3A TFF1 TRIM15 TTC9 YAP1

Column: EMS181817-supplement-Supplemenatry_tables.pdf-22-RCOR1
Genes (31): AHCYL2 APOL2 ARSA ASS1 B3GALT5 CAPN5 CTSE FXYD5 GALNT1 HOOK3 ISG15 KLF2 KRT16 MAPRE3 MYEOV NFE2L1 PITPNC1 PKIB PPP1R14D RNF19B SIPA1 SLC12A7 SMIM22 SMURF1 STS TAPBP TCF7L2 TFF2 TIMP1 TNK2 TRIM25

Column: EMS181817-supplement-Supplemenatry_tables.pdf-23-PIP4K2C
Genes (31): ARHGEF12 BCL2L15 CASP10 CDC42EP5 CEACAM7 CIDEC COX6B2 DDA1 DDX60 DENND2C EPS8L3 F3 GNB1 GPRC5C GTPBP1 GULP1 IBTK IDS IFNGR1 INSIG1 KRT15 KRT20 NFKBIE PDP1 PLSCR1 RNF186 RNF223 TAOK3 TENT5A TNFAIP1 TUBB2A

Column: EMS181817-supplement-Supplemenatry_tables.pdf-24-CYTH1
Genes (32): ARF6 ATP2B4 BCL10 BIRC3 C17orf67 C1GALT1 CD164 CHAC1 CLDN12 CYP4F12 FOXN2 FTH1 FUT2 GRN IL2RG INF2 MMP15 OAS3 PKN2 PLAC8 RDH13 RND3 S100A2 SACK1H SEC31A SECISBP2L SHOC2 TCIRG1 TMEM139 TRIP10 TYMP ZBTB20

Column: EMS181817-supplement-Supplemenatry_tables.pdf-25-CXADR
Genes (31): ANKLE2 ARHGAP12 ARHGAP29 ARL8B BHLHE41 CCDC186 CLIP1 CTSB DPP4 FAM114A1 FGD6 FXYD3 HSD17B2 IL18 IL22RA1 IL32 INPP4B KLF6 KRT17 MAP1LC3B MELTF MYRF PELI1 RNF39 RRBP1 SAV1 TAX1BP1 TLE1 TMEM87B VASP ZBTB7B

Column: EMS181817-supplement-Supplemenatry_tables.pdf-26-CLOCK
Genes (31): BACH1 CCDC107 CDC50B CIMAP1B CLDN4 CPEB4 DLGAP4 KIAA1217 KLHL21 LCOR LPCAT4 METRN MXI1 PDE4C PGCKA1 PTP4A2 RAET1L RAP2B S100A10 SBNO2 SCEL SERPINB8 SPRING1 STAT6 STOM SUSD6 TJP1 TMEM125 UBR4 VNN1 ZBTB43

Column: EMS181817-supplement-Supplemenatry_tables.pdf-27-ARRDC1
Genes (30): ADAM10 AKAP13 ANKRD13A ANKRD9 ATOSB ATP9A C1QTNF12 CDYL CFDP1 DCBLD2 DGKA EIF4E3 GAST GRIN2D GUK1 HS3ST1 LENG8 MEAK7 PDGFA PLAAT2 PNCK PSEN1 PTPRF RRAGC S100A11 S100A14 SGPP2 SPRR1B UBL3 ULBP2

Column: EMS181817-supplement-Supplemenatry_tables.pdf-28-DGKH
Genes (31): ANO6 ARL8A BATF2 CNKSR1 CTNNA1 CTSS FEZ2 FOXO3 GRHL1 HES4 ITPKC KCMF1 LIF LIMA1 MED15 MST1R N4BP1 NCOA2 NFAT5 PERP PLEKHN1 PLOD2 RALGDS RASGRP3 SELENOP SERPINB5 SHROOM3 SP1 STX7 TRIOBP TXNRD1

Column: EMS181817-supplement-Supplemenatry_tables.pdf-29-FOXC1
Genes (31): ABTB1 AMOTL2 ATXN1 CARD19 CEMIP CLMN FAM107B FLII HDAC9 HELZ2 HSBP1L1 KCTD11 KHNYN LGR4 LRRC32 MMP7 MX2 PGAP6 PLEKHA1 PPIC PPP1R13L RHBDL2 RREB1 S100A16 SCIN SEC23A SELENOS SLC35A3 SLC45A4 TGOLN2 WDR13

Column: EMS181817-supplement-Supplemenatry_tables.pdf-30-SECTM1
Genes (31): ANXA2 ARLN BDKRB2 CCL28 CHMP2B CRIM1 DIAPH1 DSG3 EDEM1 ETS1 FOSL1 GPR37L1 HDHD3 JUND LRP1 MYL6 NPTN PDGFB PFKFB3 PMP22 PPP1CB RAB27B SLC2A13 SLC52A3 SORL1 STK39 TACSTD2 TAF13 TOB1 VAMP5 WBP2

Column: EMS181817-supplement-Supplemenatry_tables.pdf-31-NDEL1
Genes (31): ABTB2 AOC1 FGFBP1 GNS GOLGA2 GPC1 GPCPD1 H1-0 HIVEP2 HPGD JAG1 LRRC8A LYPD3 MAPKAPK2 MUC16 MUC4 NCSTN NFKB2 PARM1 PATJ PLK3 PTPRK PXDC1 SPPL2A STK40 STX4 TMEM120A TMEM181 ZG16B ZNF292 ZYX

Column: EMS181817-supplement-Supplemenatry_tables.pdf-32-RAB4B
Genes (32): ADGRF4 ARHGAP42 ATL3 B3GNT5 BMPR2 CAPN8 CTTN FAM3C GIPC1 GNA13 IFI35 KCNK5 LAMA5 LATS2 MYL9 NBL1 NEK7 NOS2 PNPLA8 PPP1R11 PRAP1 PTBP3 RAB10 RBMS2 RHCG SEMA3C SSUH2 TNFSF9 TPT1 TRAF4 TSPAN8 WASL

Column: EMS181817-supplement-Supplemenatry_tables.pdf-33-TNFSF15
Genes (32): ADIPOR2 ADM ARHGEF35 CD58 CEP170B CLCF1 CNGA1 COBL FAT1 FHIP1B FRMD3 FRMD4B GALNT3 HAS3 INO80C INSR ITGB8 ITPK1 JAK1 KDM3A MAP7D1 PLAAT3 RETSAT RHOB SHFL SLC11A2 SLC35C1 SLC5A3 THRB TSPAN14 UBE2R2 VSIG2

Column: EMS181817-supplement-Supplemenatry_tables.pdf-34-HMOX1
Genes (32): AHR ARL4C BBC3 CDC42BPA DEPP1 EHD4 ERBB2 FGD4 FNIP2 GOLGA3 HAPLN3 KLK6 LDLR LPGAT1 MAP3K11 MEGF6 MFGE8 MINK1 MNMIP1 OAS2 PARP14 PIK3CB PML PRRT2 PTK2B RAP1B RETREG3 SERPINB9 SMPD3 TRAK1 ZBTB7A ZFAND5

Column: EMS181817-supplement-Supplemenatry_tables.pdf-35-OSGIN1
Genes (31): ABI1 AFF4 APLP2 BCL3 BMP1 BRD10 CNOT12 CTDSP1 DDX17 DHRS3 ETV6 GABRE GRAMD2B KTN1 LAMB2 MIA2 NICOL1 NSMF PHF1 RHOU RYBP SH3D19 SLC35D2 SNRK TM4SF5 TMC7 TMEM65 TNFAIP2 TPCN1 UBE2B ZBP1

Column: EMS181817-supplement-Supplemenatry_tables.pdf-36-PPP1R15B
Genes (28): CAVIN1 CCPG1 CCRL2 CEBPG CTBS CYTH3 FAM177A1 H1-2 ICAM1 LY6D NPLOC4 NR1H2 P2RY2 PACS1 PPP4R1 RAPGEFL1 SHROOM1 SLC10A3 SPAG4 SPRR3 SPTAN1 ST3GAL1 TC2N TMEM164 TMEM219 TNNC1 WDR45B WLS

Column: EMS181817-supplement-Supplemenatry_tables.pdf-37-MESDC1
Genes (30): ABCC3 APOBEC1 ARHGAP26 ATP11B ATP6V0E1 BTG1 CARD10 CCN2 CDKN2A CORO2A DEFB1 GDPD3 GPR35 HCFC1R1 KLF4 KRAS LAIR2 MBOAT2 PELI2 PIK3C2B RAP2C SAMD8 SERPINB1 SNX33 TANC1 TPPP UBE2Z WFDC3 YPEL3 ZNF562

Column: EMS181817-supplement-Supplemenatry_tables.pdf-38-TCN2
Genes (30): ACVRL1 ARHGAP8 CACNG4 CAV2 CD82 CES2 CLIC4 CTDSP2 EGLN1 FBXW5 IFNLR1 IL6ST IRAK2 LY6G6C MAFF MMP28 NCKAP1 OSMR PACSIN2 PIM3 RAMP1 RIN2 SLC12A4 SLC66A3 SMG1 SYNPO TMCC1 TMEM184A WDR45 XAF1

Column: EMS181817-supplement-Supplemenatry_tables.pdf-39-S100A3
Genes (29): ARSD CCK CLDN7 CRIP1 DAZAP2 DENND5B FBLIM1 GNA11 HGSNAT IL10RB ITGB5 KIF16B LDAF1 LPIN3 MGAT4A NPAS2 PDE9A PDLIM7 PRR5L PTGES RASSF7 RETREG1 RSPH3 SAMD4A SLC37A1 SPRR2D TNFRSF14 TOR1AIP2 ZNF165

Column: EMS181817-supplement-Supplemenatry_tables.pdf-40-PPP1R16A
Genes (30): ATP8B1 B3GNT8 BCAS1 CACFD1 CKB CREBRF CYP4F11 ENTPD2 GDI1 IGF2BP2 IKZF2 KDM1B KIAA1671 NT5C2 ONECUT3 PFKFB2 PTEN RAB21 RABAC1 RELA SEMA6A SHH SLC35E1 SLC6A9 TNFRSF10B TSC22D4 UPK2 VCL VEZT VPS37B

Column: EMS181817-supplement-Supplemenatry_tables.pdf-41-LGALSL
Genes (32): ATP6V1D BLCAP CCDC120 CHST4 CUX1 DDX60L DNASE1L1 DPY19L1 DUSP6 EDN2 EPPK1 ERRFI1 FBXO11 GABARAPL1 GOLM1 LAMA4 LRCH4 LSMEM1 MAP3K8 MPPE1 NEBL PDLIM2 PHLDA2 RAPGEF2 RNF141 SAA2 SEL1L SLC41A2 SLC66A2 SOCS6 SP140L SPATA2L

Column: EMS181817-supplement-Supplemenatry_tables.pdf-42-MFSD6
Genes (31): ABHD11 ACOX1 ADM2 ARL5B CNKSR3 CREB3 DNAJB2 ELK3 FAM120AOS FRK GBP1 IFNAR2 IGFL1 IL1RAP KDM4B KIAA0232 LANCL3 LRCH1 MICALL2 PJA2 PRKD2 PRR15 PSD4 SAMD9L SESN2 TAB2 TTYH3 UNC5B VAMP8 VAT1 ZFP36L1

Column: EMS181817-supplement-Supplemenatry_tables.pdf-43-PLA2G2F
Genes (29): ACAP2 ADIRF ATP2B1 C3orf52 CLDN3 CRY2 CTTNBP2NL DYNLT3 IFNAR1 LGALS3 MAP3K2 MARCKS MED13L MNT MOSPD1 MUC20 MUCL3 NPAS1 NTN4 PAFAH1B1 PARP8 PRMT2IP RANBP9 SPINK1 TM4SF4 TMEM41B TMEM53 WSB1 ZSWIM4

Column: EMS181817-supplement-Supplemenatry_tables.pdf-44-VDR
Genes (30): ALCAM BET1L CAP1 CASP7 COL16A1 ELF4 FBXO2 GRB10 IFIT2 KRT8 MARVELD2 MCU MINDY2 NRARP NT5C3A PDXK PFKP PRSS12 SERINC3 SIRT1 SLC35F5 SMG7 SP100 SPIRE2 STEAP4 TMED7 TMEM59 TPP1 WDFY1 ZNF524

Column: EMS181817-supplement-Supplemenatry_tables.pdf-45-HLA_B
Genes (29): ANO8 ARHGAP17 ATG9B ATXN7 BIRC2 BTNL3 CCNL1 DENND1B ENO2 GIPR GSKIP ITSN1 KDM5C KIAA1191 MAP4K4 NEDD9 NRP2 PCDH7 PSCA RIMKLA SACK1G SEC24D SHB SLC25A25 SLC60A1 STYK1 TFE3 TMPRSS3 VPS4B

Column: EMS181817-supplement-Supplemenatry_tables.pdf-46-RDH10
Genes (30): AMFR AQP12A AQP7 ATG2A ATP13A2 C1orf210 CA13 DYRK2 H3C6 IFI6 IRS1 LY75 MAF MAGT1 MARK4 MUC3A NCEH1 NR2C2 PADI1 PADI2 PHYKPL PPARA SETD9 SLC39A14 SPINK7 STK10 TOR1B TRAM1 UFM1 VAPA

Column: EMS181817-supplement-Supplemenatry_tables.pdf-47-NFIL3
Genes (30): BAIAP2L2 C1QL1 C1orf115 C1orf167 CAMK2D CLIP2 COG3 CTSO GLS INAFM1 ITPRIPL2 LPAR5 MAFG MICAL3 MMP1 MOGAT3 MROH1 NEURL3 NHERF4 OCEL1 P2RX4 PWWP2B RAB6A RCAN1 SBF2 SLCO2B1 TESK1 TMF1 VPS18 WWC1

Column: EMS181817-supplement-Supplemenatry_tables.pdf-48-MBD2
Genes (30): AAK1 AMIGO2 ANXA3 ARHGEF5 CPA4 CSNK1E FAM241A KRT34 LGALS9 MAP4K3 MOSPD2 NOSTRIN NUDT4 PEDS1 RNF19A SAMD4B SERPINB7 SIRT6 SLC25A24 SMIM31 SULT1C2 SYTL2 TFAP2C TM2D1 TM4SF20 TMSB4X ULK1 URGCP USP25 ZHX2

Column: EMS181817-supplement-Supplemenatry_tables.pdf-49-CHIC2
Genes (29): ABLIM3 ACOT11 ADAM19 CACNA1C CCDC9B DAPK3 DPH3 FAM13A FZD5 GLRX HYI IGFBP3 KRT6A MYORG OSBPL3 PLXNA1 RABIF RALB RASSF6 SH3BP2 STK17A TACC2 TFPI TLE5 TTC7A VPS9D1 WASF2 WBP1L ZMYM2

Column: EMS181817-supplement-Supplemenatry_tables.pdf-50-AHDC1
Genes (30): BAMBI BTBD6 CLDN9 EFNA1 GNA15 GNE LEPROT MAST2 MGAT4B MSX2 MTHFR MTM1 MX1 NWD2 PPFIA1 RAB11FIP1 RAB9A RAET1G RBM47 SH3BGRL2 SLC22A3 SMCHD1 STX12 TOM1 TPBG TPMT UBXN6 VWA1 WWP1 ZNF217

Column: EMS181817-supplement-Supplemenatry_tables.pdf-51-PLAU
Genes (32): AGFG1 ARHGAP1 ARRDC2 ATP11A BCAR3 C11orf68 CARD6 CASK CD47 CLCN3 CNNM4 DDAH2 DVL1 EID3 INSC KLF11 KMT2C KPNA4 LAMC1 LTBP4 NDFIP2 OTUD7B PAK2 PARP4 PITX1 PLEKHA7 PODXL RASA2 SLC38A2 SWAP70 TNFRSF10D XRN1

Column: EMS181817-supplement-Supplemenatry_tables.pdf-52-TSPAN31
Genes (30): A4GALT ACBD3 ARAP2 BNIP5 COXFA4L3 CYSRT1 DNAJB9 DNMBP ERBB3 ERLEC1 GUCD1 HIPK3 ILRUN KCTD1 KLF13 LYNX1 MAP2K2 NR1D2 NR3C2 OSTM1 PRAG1 RFLNA RHOG S100A4 SLC9A8 ST3GAL4 STARD4 TLCD2 TOLLIP TRIM69

Column: EMS181817-supplement-Supplemenatry_tables.pdf-53-PAQR8
Genes (32): ACVR2A ADAM17 ADGRG6 AVL9 AVPI1 CAV1 CBLB CCNG2 CD109 CLDN1 CPNE8 EXOC7 GPR87 HDAC5 HSPB8 IL6R KIF1C OSBPL2 PTAFR SCYL2 SEC61A1 SPSB1 STK3 TBC1D1 TLCD5 TPO TPRG1L TRIP12 UBA6 YPEL5 ZBTB34 ZC3HAV1

Column: EMS181817-supplement-Supplemenatry_tables.pdf-54-OSBP2
Genes (31): ALDOB COL6A1 CST6 DTX3L ETV3 GAREM1 GPR108 HECTD1 IGFBP1 IGSF9 INPP1 LGI4 LNX2 LURAP1L MARF1 MBOAT7 MIEF2 PLEKHG1 RNF11 RNF145 RXRA SAA1 SEMA5A SERINC5 SLC15A1 SLC16A4 TMEM54 TNNT1 TRIM8 TSC22D2 YIPF3

Column: EMS181817-supplement-Supplemenatry_tables.pdf-55-LMTK2
Genes (31): ACE2 ACSS2 ATG13 BACH2 CBX4 CLCA4 EPB41L4B EVA1B FAM25A FNIP1 GSDMB HGS ITM2C LCN2 LTBP1 MBD6 MGAT3 MICA MYO1D PLEKHB2 PPP1R12C PTPN3 PTPRJ RAC1 SGPL1 SLC25A29 SMAD2 STAT2 TCP11L2 TEP1 TNFSF10

Column: EMS181817-supplement-Supplemenatry_tables.pdf-56-GFER
Genes (25): ABLIM1 AGPAT4 ANKRD12 B3GNT2 CASP5 CHMP1B CMPK2 CYB5R3 DAB2IP HERPUD2 HSH2D IL3RA ITSN2 LRATD1 MGRN1 MSL1 PALS1 PIWIL4 RBCK1 SLC61A1 SLURP1 SPRR2A STAM2 ZSWIM8 ZZEF1

Column: EMS181817-supplement-Supplemenatry_tables.pdf-57-RP11_283G6
Genes (30): APP ARHGAP23 BEST1 BICDL1 C3 CEMIP2 DOT1L DUSP16 EFCAB14 EHD2 ELL EP300 ITCH KDM6A KRT86 MARCHF2 MXRA5 NATD1 NT5E PNMA2 RAB5A RGCC RP2 SERP1 SFXN3 STXBP2 TMEM176A UACA ZNF83 ZSWIM6

Column: EMS181817-supplement-Supplemenatry_tables.pdf-58-DDIT3
Genes (28): ABHD3 ALOX5 APAF1 EGFL7 FBXO34 FNDC11 GLG1 GM2A GRHL3 HRCT1 KLF16 MAPKBP1 MED13 NPSR1 PCSK5 RARA RNF149 SGK1 SIPA1L3 SLC26A3 SLC51B SLC7A11 STRN3 STX3 TFAP2A TM9SF3 UBALD2 ZDHHC9

Column: EMS181817-supplement-Supplemenatry_tables.pdf-59-EPN2
Genes (31): AJUBA AREG ATP6V1G1 CDK19 CFB DUSP4 FKBP1B IGSF3 ITGA5 LAMTOR3 LGALS1 MARCHF3 MARCHF8 NRIP3 OPN3 OVOL1 PLAAT4 PPDPF RNASET2 SCD SDCBP SEC14L1 SLCO1B3 SPIRE1 SPOPL SRC SRD5A3 TMPRSS11E TMTC2 VAMP4 ZBTB38

Column: EMS181817-supplement-Supplemenatry_tables.pdf-60-RAB8B
Genes (31): ADAMTSL5 BLTP1 CD24 CEBPB CTNNB1 FLCN HAPSTR1 IL17RE JOSD2 KATNBL1 MAP2K4 MYO9B PCED1B PITPNM3 PTPN22 RBFOX2 SACK1E SCAMP2 SH3KBP1 SLC1A1 SLC7A5 SREBF1 TMEM167B TMSB10 TNKS2 TRANK1 TRIB3 TRIM22 TRIM33 TUT7 USP43

Column: EMS181817-supplement-Supplemenatry_tables.pdf-61-SREK1IP1
Genes (29): ARHGAP42 CIB1 CRK CSRNP1 DAPK1 DGCR2 EDN1 FXYD1 GCC2 GNPTG IL13RA2 IL4R IQSEC2 KCP NAMPT PPP1R2 PPP2R2A PRELID2 PRKAG2 RETREG2 RNF144A SMIM1 SNX25 TBC1D8 TPPP3 TTC17 WNT11 WWP2 ZC3H11A

Column: EMS181817-supplement-Supplemenatry_tables.pdf-62-SLC7A7
Genes (30): ABCD1 AFTPH ALPG ALPI ARID5A C6orf141 CAMSAP2 CXCL17 DEFB4A EXT1 HBP1 HERC5 HIP1R MAP3K13 MARK3 MIA NAPG NEDD4L OGT PDE8A PHACTR2 PIK3AP1 PLCXD1 RFNG SEPTIN10 UBR2 VPS13D VTCN1 WDR26 XKR9

Column: EMS181817-supplement-Supplemenatry_tables.pdf-63-CYP2C18
Genes (29): ADAM8 ARCN1 ERMP1 FAM89B GSK3A KCNS3 LPIN1 MGAT2 MICAL2 NCOA3 PIP5K1B PTPRU PYGB RALGAPB RIPK4 RPTN SACK1A SH3TC1 SLC35F6 SMIM14 TAB3 TEC TNFRSF1B TSC22D1 TUFT1 USP12 VAMP3 YKT6 ZBTB18

Column: EMS181817-supplement-Supplemenatry_tables.pdf-64-ZBTB4
Genes (25): ATF4 BRWD3 C6orf15 CASP4 CCDC6 CDK18 DBNDD1 FAM135A GGT1 HNF4A HTR1D JAK2 JMJD1C LCOR MOB3B MUC15 OGFR PRDM2 SAP30BP SEMA4G SERPINB2 TMPRSS11D TRAF3 WFDC10B ZMIZ1

Column: EMS181817-supplement-Supplemenatry_tables.pdf-65-GNG5
Genes (29): ARF4 ARHGAP35 ATP2A2 BDKRB1 C15orf62 CSNK1D FZD7 GAK HSPB1 IL1B KAT6A KLK11 LITAF MAJIN MALT1 MB21D2 NAB1 NRIP1 RAB11FIP5 SH3RF2 SLC35E4 STEAP2 SUCO SYT7 SYVN1 TMBIM6 WNT2B YIPF1 ZNF554

Column: EMS181817-supplement-Supplemenatry_tables.pdf-66-PTK2
Genes (28): ABL2 AP1AR ATP6V1A BTBD7 C4BPA CIDEB DUSP10 ENDOD1 FAM219A FLNA GLTPD2 HBEGF IFIT1 MAN2A1 MAP3K6 MAX MICAL1 NEU1 PIP5K1C PLAT RFFL RICTOR RTL8C RTN2 SP6 TMEM184B VSIG1 ZNRF2

Column: EMS181817-supplement-Supplemenatry_tables.pdf-67-SPSB3
Genes (28): ANKRD36C BAIAP2 CPTP DTX2 FBXL3 FBXO33 GARRE1 GOLGB1 KNDC1 LRATD2 MARK2 MLPH MMP10 MORC3 OGDH PLEKHA6 POFUT4 PPP1R18 RIPK1 SCNN1A TLR3 TRAPPC14 UBAP1 UNC5CL USP6NL WFDC12 ZDHHC2 ZMYM5

Column: EMS181817-supplement-Supplemenatry_tables.pdf-68-FLNC
Genes (29): ACVR1 BARX2 CA3 CCNL2 DKK4 FAM222B FRMD5 HDAC7 KDM5B KDM7A KIAA0930 MAP3K1 ORMDL2 OSBPL8 PARP12 PCSK6 PRSS23 RIPOR1 RNF207 RNF38 RTN4R SLC22A23 SLC26A9 TMEM238L TMEM43 TNFAIP3 TOP6BL UBE2J1 ZFYVE27

Column: EMS181817-supplement-Supplemenatry_tables.pdf-69-TPK1
Genes (30): AARS1 APOBEC3A APOBR BLVRB BTNL8 CCDC71L CXorf38 DHDDS FBRS GGT6 HABP4 HERPUD1 IGFBP6 IRF1 L1CAM LARGE1 MOB2 NALF1 NCF2 NFKBIZ PI4K2A PLEKHF2 RAB31 RAI2 RTN4 SERPINB4 SPATA13 TEF USP32 WNT7A

Column: EMS181817-supplement-Supplemenatry_tables.pdf-70-PROSER2
Genes (30): ACER3 ANKRD11 ARHGEF4 ASPG ATXN2L B3GAT2 BOD1L1 C11orf96 COL9A2 CSF1 CX3CL1 DKK1 EXOC1 FKBP9 FOCAD FOXJ2 GFPT1 IFI44L IL36G MKLN1 MROH6 NPC2 PARP9 PEAR1 RTL8A SLC22A4 SLC2A3 SLC66A1 TRADD VGLL4

Column: EMS181817-supplement-Supplemenatry_tables.pdf-71-ST8SIA6
Genes (28): ADAM12 ATF6 ATG14 CDC42EP1 CHD2 DGKE DUSP8 ENKUR FANK1 FBN2 FCHO2 FURIN LRRC75B MDK NHSL2 PIGZ RALBP1 SLC27A1 SMOX SPG11 STXBP5 SYT8 TBC1D20 TREML2 TRIM38 UBE2D1 ZFYVE28 ZMYND15

Column: EMS181817-supplement-Supplemenatry_tables.pdf-72-UHMK1
Genes (29): ABR ARFGEF1 ARPC1B C1orf226 CD177 CDKN1C CREB3L2 DGAT1 DIAPH2 FGFR2 IL36RN LEPR MSN NOXA1 OGA OSBPL10 PHACTR3 PNPLA6 PPTC7 PRNP RNF170 SBF1 SPPL3 TFEB TMEM131 TMOD1 TRNP1 YWHAG ZNF846

Column: EMS181817-supplement-Supplemenatry_tables.pdf-73-SYT17
Genes (29): AP1G1 CDV3 CEP350 COXFA4L2 CRABP2 CSNK2A2 DOCK1 DTX4 DUOXA1 EDAR FICD FNBP4 FUT6 H2AC7 KPNA7 MAPK8IP1 PDK4 PKP3 RAB40B RALGPS1 RC3H1 SEMA4D SERPINB3 SETD1B SKIC2 TMEM37 TRIO ZDHHC18 ZNF768

Column: EMS181817-supplement-Supplemenatry_tables.pdf-74-RAPGEF1
Genes (31): ANKRD13C ARL14 C8orf58 CAPNS1 CD63 CREB3L1 CUEDC1 DEDD2 EGF ENTPD8 FABP3 FLOT1 GPSM1 H2BC21 IFITM10 INPP5K LAMP3 LDLRAP1 MAML2 MON2 MST1 MYO1B NFYA NLRC5 NOS1AP PIK3IP1 RRAS2 SHC2 SULF2 TMC1 TUBB6

Column: EMS181817-supplement-Supplemenatry_tables.pdf-75-VGLL1
Genes (28): ACTBL2 AMOT ARFGAP1 ARPP19 ATP8A1 CHPF2 CREBBP CSNK1A1 CYP3A4 HMCN2 HSPA13 IRS2 KIF13A KRT12 LOXL4 MAST3 MCOLN1 PLEKHG2 PPARG RAB3B RAB3GAP1 STRIP2 SURF4 SYT12 TBC1D9B TBL1X TEAD1 TGFBR2

Column: EMS181817-supplement-Supplemenatry_tables.pdf-76-AP000679_2
Genes (29): AFAP1L2 BCAN CA2 CGGBP1 CMIP CPM DCUN1D3 DISP1 DLG1 FER1L6 FHIP1A GPT ITFG1 KALRN KCTD9 MON1B MYZAP NMRK1 NR5A2 NUMB PPFIBP1 PRR13 PRRX2 RRAD SHARPIN SYTL4 TNRC18 TRPV6 UBTD2

Column: EMS181817-supplement-Supplemenatry_tables.pdf-77-POU5F1
Genes (31): ACAP1 ADAMTS9 ARL6IP5 BTN2A1 CASZ1 CATSPER1 CDC42SE2 CLDND1 CTH CYP1A1 ELK4 ENTPD4 FAM91A1 GALNT6 GNB5 GPRIN2 LMNTD2 MICALL1 NDP OSTF1 PNRC1 POGZ PTP4A1 RUNX1 SIRT2 SMAD7 SOS2 STAT3 THSD7A TVP23B ZNF587

Column: EMS181817-supplement-Supplemenatry_tables.pdf-78-OSMR_AS1
Genes (25): ADAMTSL4 ANKRD37 CARD11 DCTN4 DRC10 EAF1 FBXW7 GATAD1 GPR137B HRH1 IDO1 LDHD MGAT1 NCCRP1 NKAIN3 PIAS1 PTPN21 RAP1GAP2 RASSF3 RUBCN SLC9A2 SSH2 TPRN XCR1 XK

Column: EMS181817-supplement-Supplemenatry_tables.pdf-79-ARRDC3
Genes (28): ABHD4 BEAN1 BICRA CDH3 CLU CYLD DUSP14 EIF4G3 FNDC3A GEM GPBP1 HIF1A KMT5B PANK3 PARP6 PLD2 POU2F2 SEC16A SLC49A4 SNX18 TAF10 TFCP2L1 TNS1 USP38 UTP14C WWTR1 ZNF160 ZNRF1

Column: EMS181817-supplement-Supplemenatry_tables.pdf-80-LGALS9C
Genes (29): ALDOC BAZ2A CALCOCO2 CCNK CD276 CTSA CXCL8 DGKQ DLG5 EFR3A ELFN2 GOLGA7B KIF1B KMT5C MACO1 MAN2B2 MBNL1 MEP1A OTUD1 PDLIM1 PID1 PPP1R21 PPP3CA PRKCI SLC16A5 SLC30A1 USP9X VDAC2 ZDHHC5

Column: EMS181817-supplement-Supplemenatry_tables.pdf-81-SMCO2
Genes (28): ACSL5 ADD1 CHMP5 DDX3X DENND6B DYRK1A EIF4A2 FEM1B GBA1 GPX4 INPP5A LSMEM2 NCK2 PGPEP1 PIGA PPP6R1 PRRG4 RBPMS SLC7A1 STAT5A SZT2 TMEM50B TSC22D3 TULP4 VMP1 YIPF2 ZNF274 ZNF808

Column: EMS181817-supplement-Supplemenatry_tables.pdf-82-PLEKHM2
Genes (28): ABCA5 ADAM28 ARFGEF2 B3GNT7 BCAM CLDN18 DAAM1 DBP DLG3 FBXO46 GOLPH3 KAT2B KBTBD2 KRT14 KRT23 MAMDC4 MAP3K10 NIPA1 PER1 PRSS36 PTPRB S100A13 SLC15A3 TTYH2 UNC93B1 XYLT1 ZNF264 ZNF462

Column: EMS181817-supplement-Supplemenatry_tables.pdf-83-DAB2
Genes (29): ATXN7L3 AUTS2 CA1 CDSN CST3 CYBC1 EIF1 FNBP1L FXYD4 GRIPAP1 HERC6 KDM5A LMBR1L MED16 MFSD12 ORAI3 PIK3C2A PLEKHA8 PSENEN RAPGEF3 REL SLC51A SNX13 TIE1 TMEM119 TPRG1 TRIB2 ZDHHC14 ZNF677

Column: EMS181817-supplement-Supplemenatry_tables.pdf-84-GNAI1
Genes (28): ABHD17A CALU CYP2C9 FOXD1 GABARAP GNAI2 GPX3 GRIP1 HECTD4 IL1A KCTD7 MAB21L4 MEF2A MEX3C MYPN NCK1 PAFAH2 PLEKHG3 RNF222 SETX SLC8B1 TRIM56 TXK WNK1 YTHDF3 ZNF513 ZNF543 ZNF592

Column: EMS181817-supplement-Supplemenatry_tables.pdf-85-RP11_532F1
Genes (30): AFAP1 AGAP1 ANO9 ARHGAP30 BMAL2 CAMSAP3 CPEB3 DEGS1 DYNLRB1 EVPL H2AC8 HMGCS1 MAOB MCFD2 MIGA1 MXRA8 NEURL1B NRAS OSBP PLD3 PLXNB1 SSBP3 TCN1 TET2 TMEM140 TMUB2 TRIM40 WDR37 WDTC1 ZFAND2B

Column: EMS181817-supplement-Supplemenatry_tables.pdf-86-ARHGEF3
Genes (27): AGPAT3 ANO1 AP1S3 CCNYL1 CNTFR CTSW CYB5R1 DENND4C DIP2B DUSP18 EVI5L KIRREL1 LRCH3 MAGI1 MAP1LC3B2 MYOM3 PITPNA PLA2G4C RHBDF2 RNF185 SLC4A11 SYNJ2 TMEM44 UBD WNT7B ZDHHC3 ZFYVE1

Column: EMS181817-supplement-Supplemenatry_tables.pdf-87-CCNT2
Genes (29): ADCY4 AKTIP APBA3 ARID1B CLTRN DYNC1H1 EIF4EBP2 FRMD8 FYCO1 GATAD2A GPR153 GRINA H4C8 HYOU1 KRT6B LRRC3 MAP2K3 NAB2 NET1 PGM2L1 PPP2R2D PRMT2 RAB24 RUFY3 SELENOK SGPP1 SLC15A4 TBC1D22B TMEM40

Column: EMS181817-supplement-Supplemenatry_tables.pdf-88-YIPF6
Genes (28): C1QTNF6 CCN1 DNAJC13 ELL2 EXD3 GCC1 GGTLC2 IFI27L2 KDELR3 LRP11 MMEL1 MOV10 NOTCH2 NPTX2 PCMTD1 PDE4A PEA15 PHC2 PSTPIP1 RASA3 REC8 ROCK1 RORA SLC38A7 SLFN5 STRN4 SULT1A2 TLCD4

Column: EMS181817-supplement-Supplemenatry_tables.pdf-89-PRKAA1
Genes (31): ACER2 ANKRD29 ANKRD50 ATG12 ATOSA BCOR CACNB4 CLN8 CORO1C DOCK9 FAM131A IQGAP2 LMO2 MFSD11 NCOA1 NDFIP1 NIBAN1 PRDM8 RERE RNASE1 RORC SEC24A SERAC1 SERTAD1 SLC39A13 TTC22 ZFHX3 ZMYND8 ZNF395 ZNF432 ZNF841

Column: EMS181817-supplement-Supplemenatry_tables.pdf-90-FAM45A
Genes (26): ALG11 AMOTL1 ATP6V0A1 C8G CBLC CCNI CELA3B EIF2AK3 ENPP1 EYS FBXO32 GPR107 GTF2IRD1 IL15 KCNK15 NRBP1 PPP1R14C REXO1 RND1 SAT2 SCAMP1 SLCO2A1 SMURF2 TMEM165 TSKU VWF

Column: EMS181817-supplement-Supplemenatry_tables.pdf-91-SLC12A6
Genes (25): ATXN1L CDYL2 CIC CXCL1 GBA2 GCH1 GCLC GPBP1L1 IFIT3 IZUMO4 MXRA7 NR4A2 NUP50 PTGS2 RAB6B SENP7 SLC25A37 SNTB2 TAGLN TEX11 TMEM217 TRIB1 TSPO2 TTC39B XPR1

Column: EMS181817-supplement-Supplemenatry_tables.pdf-92-VEGFB
Genes (27): ATF3 B3GLCT CHMP4B CLIP4 CRCT1 KIDINS220 LAMP2 LRIF1 MAN1B1 MTMR3 NPIPB15 NR1I2 PGBD5 PIP PLA2G10 PMAIP1 PPP1R15A PPP1R26 PUM2 RAB32 RUNX2 SEC24B TMEM82 TP53INP1 TSPAN12 WWC3 ZNF862

Column: EMS181817-supplement-Supplemenatry_tables.pdf-93-RP11_479G2
Genes (23): ADAR ADHFE1 ALDH1A3 ANKIB1 CDC14B CDC42BPG CTXN1 EHBP1 ERGIC1 FHIP2A GOLT1B HYAL1 IL1R1 INO80D KLK5 MAPRE2 MSMO1 NOL4L NXN STX19 THBS1 USP54 WFDC13

Column: EMS181817-supplement-Supplemenatry_tables.pdf-94-LRRC4
Genes (28): ARMH1 BTBD19 CC2D1B CDC42SE1 CDS1 COPA DHX32 DICER1 EDEM3 ENPP4 FKBP2 GBP4 GSDME HHATL KDSR KIF7 MAU2 MOB3C PHLPP2 POLR2J3 PTPN23 RNF128 SHISA4 SPINK6 SPRR1A TMEM150B TMEM259 UPK3BL1

Column: EMS181817-supplement-Supplemenatry_tables.pdf-95-MTRNR2L6
Genes (24): ADCY10 CBFB CCL8 DOP1B EMP3 EXOC5 GBP5 KIFC2 KISS1 LRRFIP2 MID2 PGGHG RAI14 RRAGD SLC2A10 SREBF2 TBC1D22A TGM1 TMEM191C TMEM256 VAMP2 WWC2 ZFYVE26 ZMYM6

Column: EMS181817-supplement-Supplemenatry_tables.pdf-96-RP11_103J8
Genes (28): ACSF2 AP5Z1 ARIH1 AXIN1 CPLANE1 GALC GPA33 HTR3A JAK3 KRCC1 LCAT MAST4 MTMR10 PLEKHD1 PPP1R3B PPP1R3G R3HDM2 RAD9A RIGI SCARF1 SLC46A3 SNAP23 SUN3 TEAD3 TMEM144 ZBTB46 ZNF365 ZNF579

Column: EMS181817-supplement-Supplemenatry_tables.pdf-97-XIST
Genes (30): ACSL3 ACTR2 ADRB1 AFF1 AK8 CDC37L1 CLIC6 CSNK1G3 DAG1 DNAJC3 DSG4 FZR1 KDM6B LEMD3 MAP4 NF1 NMUR2 OSBPL11 PARD3 PRKCZ RANBP10 RLF RNF152 SLC49A3 SLC6A12 SMAP1 SNX19 SNX30 VNN2 ZNF688

Column: EMS181817-supplement-Supplemenatry_tables.pdf-98-LRRC19
Genes (26): ALG2 BMAL1 BTN3A1 DNM3 ELF3 FBXW11 FLRT3 GMIP IGF2R LARP4B MOSMO MUL1 PANX1 PARP10 PCGF3 PPP1R12B PPP4R3A PSORS1C2 PTPN14 RBAK TAOK1 TBC1D23 TMEM51 TMEM86B ZNF398 ZNF865

Column: EMS181817-supplement-Supplemenatry_tables.pdf-99-SSH3
Genes (26): ALPK3 ARMH4 ATP7A CCDC146 CLCN7 DOCK6 ERAP1 EVI2B GATAD2B HECTD3 KPNA1 LCN12 LRP5 LYN OSBPL1A PLSCR4 POFUT2 PRKCA RAB3GAP2 RIMS3 SI SRMS STN1 TCEAL9 TOX3 ZNF91

Column: EMS181817-supplement-Supplemenatry_tables.pdf-100-NAALADL2
Genes (29): ADNP2 ARHGAP32 BAZ2B BEND7 BIK BIRC6 CCDC91 COBLL1 COG6 COL14A1 DPP9 FBXW10B GAL3ST1 HTT IFFO2 MAGI3 OTUD5 PATL1 PUM1 RAB35 SC5D SIRPG SLAMF8 SLAMF9 SLC1A3 SLC7A9 STK11 ZBTB7C ZNF655

Column: EMS181817-supplement-Supplemenatry_tables.pdf-101-KIAA1033
Genes (25): ACADVL ALDOA AQP11 CDC42 CHMP4C EGLN2 EVA1C FOXN3 GPR137 GUCY2C IFIH1 IL13RA1 IRF2 JSRP1 KLC1 LRRC23 MGAT5 MPP7 MSR1 NKAIN1 NOCT TSC1 WARS1 ZC3H6 ZNF556

Column: EMS181817-supplement-Supplemenatry_tables.pdf-102-BMP2K
Genes (23): ATG101 CAMTA2 CARHSP1 CLASP1 EPN1 FHIP2B GNAL GPR132 GPR157 INPPL1 LGR6 LRIG2 MAN1A2 NAV2 NR2E3 NR2F6 PRKAB2 SLC50A1 SPECC1 STK17B SUSD1 TBC1D17 VPS41

Column: EMS181817-supplement-Supplemenatry_tables.pdf-103-CYP24A1
Genes (23): ACE CBLN3 CLCN6 CRELD1 DENND1A EDF1 EPS15 FOXO4 HOOK2 KBTBD11 LAD1 PLA2R1 PLEKHO2 QPCT SCNN1D SH3BP4 SKI TGFB1 TMEM185A TMEM204 TNF UVSSA YPEL2
